Source: Rummagene, which extracts columns of genes from supplementary tables. Genes are given as human symbols even where the study used another organism, and not in the table's order.

Genes (12): CNTRL, KCNAB2, KPNA3, MINDY1, MORC2, PALM, PBXIP1, POU2F1, STMN3, USP15, ZNF407, ZRANB1
Column: main.nxml-Table_1-Gene

Genes (8): CNTRL, KPNA3, MINDY1, MORC2, PALM, PBXIP1, ZNF407, ZRANB1
Column: main.nxml-Table_1-HGNC_Gene_ID

Genes (108): ABCC12, ABCC3, ABHD14A, ABLIM1, AFF2, AQR, ARAF, BBS2, BRD10, BSN, C10orf90, CCDC142, CCDC177, CDKN2AIP, CMYA5, CNTRL, COL24A1, COL6A3, CPT1A, CRAMP1, DDN, DENND3, DET1, DGLUCY, DLG5, DNAH11, DPH1, EDA2R, FLG2, FLT4, GPKOW, HSD11B1L, IFT140, IGFN1, IKZF5, IL12RB2, ITGB1BP2, KPNA3, KRT7, LCN10, LRRC69, MACC1, MACF1, MAGEC3, MINDY1, MORC2, MOSPD2, MYH15, MYH2, NID1, NLRP12, OAF, ODAD2, OGG1, OSGIN1, PALM, PBXIP1, PCDH19, PCDHA4, PCDHAC2, PCDHGA4, PCIF1, PCNT, PERP, PHYHD1, PIAS2, PIEZO2, PIK3C2B, PKHD1, PLEC, PLEKHG4B, POLM, POMC, POU2F1, PRDM2, PRR12, PTCHD3, PTPN23, PWWP2B, R3HDM1, RIN3, SAMD4A, SLC16A8, SLC6A4, SSTR5, STMN3, SVEP1, TEC, TECTA, TMED5, TMLHE, TMPRSS11A, TPBGL, TREX2, TTLL10, TTN, TUBGCP6, UBA5, UNC80, USH2A, USP15, UTRN, YPEL4, ZFHX4, ZKSCAN2, ZNF407, ZNF799, ZRANB1
Column: mmc1.xlsx-Supp_Table_8-Unnamed_12

Genes (91): ABCC12, ABCC3, ABHD14A, ABLIM1, AFF2, AQR, ARAF, BBS2, BRD10, BSN, C10orf90, CCDC142, CCDC177, CDKN2AIP, CNTRL, COL24A1, COL6A3, CPT1A, CRAMP1, DDN, DENND3, DET1, DGLUCY, DLG5, DNAH11, EDA2R, FLG2, FLT4, GPKOW, HSD11B1L, IGFN1, IKZF5, IL12RB2, ITGB1BP2, KPNA3, LRRC69, MACC1, MACF1, MAGEC3, MINDY1, MOSPD2, MYH15, MYH2, NID1, NLRP12, OAF, ODAD2, OGG1, OSGIN1, PALM, PCDH19, PCDHAC2, PCDHGA4, PCIF1, PCNT, PERP, PHYHD1, PIAS2, PIEZO2, PKHD1, PLEC, PLEKHG4B, POLM, POU2F1, PRR12, PTCHD3, PTPN23, PWWP2B, R3HDM1, RIN3, SAMD4A, SLC16A8, SLC6A4, SSTR5, STMN3, SVEP1, TEC, TMED5, TMLHE, TMPRSS11A, TPBGL, TREX2, TTN, UBA5, UNC80, USP15, YPEL4, ZFHX4, ZKSCAN2, ZNF407, ZNF799
Column: mmc1.xlsx-Supp_Table_8-Unnamed_13

Genes (21): ADAMTS2, BRINP1, CDH4, DIP2C, DRC11, DUS2, EPHA5, FAM219A, FARP1, GPC5, KCNAB2, KDM5B, MACROD2, NUP133, ORC5, PCMT1, POM121, SEPTIN9, SPAG16, TMTC1, ZNF845
Column: mmc1.xlsx-Supp_Table_9-Unnamed_82

Genes (79): ABCG5, ABCG8, ACTN1, ADAMTS13, ANKRD26, ANO6, AP3B1, ARPC1B, BLOC1S3, BLOC1S6, CD36, CYCS, DTNBP1, EFL1, ETV6, F10, F11, F12, F13A1, F13B, F2, F5, F7, F8, F9, FGA, FGB, FGG, FLI1, FLNA, FYB1, GATA1, GFI1B, GGCX, GP1BA, GP1BB, GP6, GP9, HOXA11, HPS1, HPS3, HPS4, HPS5, HPS6, ITGA2, ITGA2B, ITGB3, LMAN1, MASTL, MCFD2, MECOM, MPL, MYH9, NBEAL2, P2RX1, P2RY12, PLAU, PRKACG, PROC, PROS1, RASGRP2, RBM8A, RUNX1, SERPINC1, SERPINE1, SERPINF2, SLFN14, SMPD1, SRC, SRP54, TBXA2R, TBXAS1, THBD, THPO, TUBB1, VKORC1, VWF, WAS, WIPF1
Column: mmc1.xlsx-Supp_Table_12-Supplementary_Table_12_Maternal_thrombophilia_and_bleeding_disorders_gene_list

Genes (5): ADAMTS13, MYH9, RUNX1, TBXA2R, VWF
Column: mmc1.xlsx-Supp_Table_13-Unnamed_6; mmc1.xlsx-Supp_Table_13-Unnamed_7

Paper: PMC12256340
